Paper: PMC10927582
Gene lists read by software from the paper's tables and supplementary files (Rummagene). Names were converted to human gene symbols, whatever the organism studied; row order is not kept.

Column: pnas.2313540121.sd01.xlsx-Fig_2A-Gene_Name; pnas.2313540121.sd01.xlsx-Raw_data-name
Genes (1027): AAAS, AARS2, AASS, ABCB10, ABCB7, ABCD3, ABHD10, ACAA1, ACAA2, ACACA, ACAD11, ACAD9, ACADM, ACADSB, ACADVL, ACAT1, ACLY, ACO2, ACOT1, ACOT13, ACOT8, ACOT9, ACSF3, ACSL3, ACSL4, ACTN4, ACTR1A, AFDN, AFG3L2, AGK, AGPS, AHNAK, AIFM1, AIMP2, AK2, AK3, AKAP1, ALCAM, ALDH18A1, ALDH1B1, ALDH2, ALDH3A2, ALDH5A1, ALDH6A1, ALDH7A1, ALDH9A1, ALDOA, ALYREF, AMFR, AMOT, ANXA11, ANXA2, ANXA6, AP2A1, AP2A2, AP2B1, AP2M1, APEX1, API5, APMAP, APOO, APOOL, ARG1, ARG2, ARL10, ARMCX3, ARPC4, ASPH, ATAD1, ATAD3A, ATAD3B, ATP13A1, ATP1A1, ATP1B3, ATP2A2, ATP5F1A, ATP5F1B, ATP5F1C, ATP5F1D, ATP5F1E, ATP5ME, ATP5MF, ATP5MG, ATP5MK, ATP5PB, ATP5PD, ATP5PO, ATP6AP2, ATP6V0A1, ATP6V0D1, ATP6V1A, ATP6V1B2, ATP6V1E1, ATP6V1G1, ATP6V1H, ATXN2L, AZGP1, BAG2, BAG6, BASP1, BCAP31, BCKDHA, BCKDHB, BCKDK, BCS1L, BRI3BP, BSG, C1QBP, C6orf120, CALML5, CALR, CALU, CANX, CAPRIN1, CASP14, CAT, CCDC47, CCT2, CCT3, CCT4, CCT5, CCT6A, CCT7, CCT8, CD81, CDC37, CDC42, CDH2, CDK5RAP3, CDKAL1, CFL1, CHCHD1, CHCHD3, CHID1, CIRBP, CISD2, CKAP4, CKAP5, CKMT1A, CLPB, CLPP, CLPTM1L, CLPX, CLTC, CMC1, CNNM3, CNOT1, CNP, CNPY2, COA3, COLGALT1, COMT, COPA, COQ3, COQ8A, CORO1B, CORO1C, COX4I1, COX5A, COX5B, COX6C, COX7A2, COX7A2L, COXFA4, CPD, CPNE3, CPOX, CPT1A, CPT2, CPVL, CRTAP, CS, CSDE1, CSRP2, CTNNA1, CTNNB1, CTNND1, CTSD, CYB5B, CYB5R3, CYC1, CYCS, CYFIP1, DAD1, DAP3, DARS2, DBT, DCAKD, DCD, DDOST, DDRGK1, DDX1, DDX17, DDX21, DDX28, DDX39B, DDX3X, DDX5, DDX6, DGKE, DHCR24, DHCR7, DHRS7, DHRS7B, DHX30, DHX9, DIABLO, DLAT, DLD, DLG1, DLG3, DLST, DNAJA1, DNAJA2, DNAJA3, DNAJB11, DNAJC10, DNAJC11, DNAJC19, DNAJC3, DNM2, DPM1, DRG1, DSC1, DSG1, DSG2, DSP, DYNC1H1, DYNC1I2, ECH1, ECHS1, ECI1, ECI2, ECSIT, EDF1, EEF1B2, EEF1D, EEF1G, EEF2, EHD1, EHD4, EHHADH, EIF1AX, EIF2A, EIF2AK2, EIF2S1, EIF2S3, EIF3A, EIF3B, EIF3D, EIF3F, EIF3I, EIF4A1, EIF4A3, EIF4E, EIF4G1, EIF4G2, EIF5A, ELAC2, ELAVL1, EMC1, EMC10, EMC2, EMC3, EMC4, EMC7, EMD, ENAH, ENO1, EPB41, EPB41L2, EPB41L3, EPHX1, EPRS1, ERAL1, ERLIN2, ERO1A, ERP29, ERP44, ESYT1, ESYT2, ETFA, ETFB, ETFDH, EWSR1, EXD2, EXOC2, EZR, FABP5, FAF2, FAHD1, FAM162A, FAR1, FARSA, FASTKD4, FAU, FDFT1, FECH, FEN1, FH, FKBP10, FKBP2, FKBP3, FKBP5, FKBP8, FOXRED1, FUBP3, FUCA1, FUS, FXR1, G3BP1, G3BP2, GAA, GADD45GIP1, GANAB, GAPDH, GATB, GBA1, GCDH, GCN1, GCSH, GDI2, GFM1, GGH, GIGYF2, GLA, GLS, GLUD1, GNA11, GNAI2, GNAI3, GNB1, GNS, GOLGA2, GOLT1B, GOT2, GPAA1, GPD2, GPHRB, GRPEL1, GRSF1, GSDMA, GSR, GSTK1, GSTP1, GTF2I, GTPBP10, GTPBP6, GTPBP8, GUF1, H1-10, H2AC14, H2BC13, H2BC21, H3C15, H4C1, HACD3, HACL1, HACL2, HADH, HADHA, HADHB, HARS2, HAX1, HDHD5, HDLBP, HEXA, HFE, HIBADH, HIGD1A, HINT2, HK1, HK2, HMGB1, HMGB2, HMGB3, HMOX1, HMOX2, HNRNPA1, HNRNPA2B1, HNRNPA3, HNRNPAB, HNRNPC, HNRNPD, HNRNPDL, HNRNPH1, HNRNPH3, HNRNPK, HNRNPL, HNRNPM, HNRNPR, HNRNPU, HSD17B10, HSD17B12, HSD17B4, HSDL1, HSDL2, HSP90AA1, HSP90AB1, HSP90B1, HSPA1B, HSPA5, HSPA8, HSPA9, HSPB1, HSPD1, HSPE1, HTRA2, HYOU1, IARS1, IARS2, IBA57, IDH2, IDH3A, IDH3B, IDH3G, IGF2BP1, IGF2BP2, IGF2BP3, IKBIP, ILF2, ILF3, IMMT, IPO5, IPO7, IQGAP1, IRS4, ISOC2, ITGB1, IVD, JUP, KARS1, KDELR1, KHDRBS1, KHSRP, KIF2A, KPNA2, KPNB1, KPRP, KTN1, L2HGDH, LAMP1, LAP3, LARS2, LBR, LDHA, LDHB, LETM1, LGALS3BP, LGALS7, LIN7C, LLGL1, LMAN1, LMAN2, LMNA, LMNB1, LONP1, LONP2, LPCAT1, LRPAP1, LRPPRC, LRRC59, LSM12, LTF, LYZ, MACF1, MACROD1, MAGT1, MALSU1, MAN2B1, MANF, MAP4, MAP4K4, MARCKS, MARCKSL1, MATR3, MBOAT7, MCAT, MCCC1, MCCC2, MCM3, MCU, MDH2, ME2, MESD, MFF, MGME1, MGST3, MIA2, MIA3, MICOS13, MID1, MIGA1, MLEC, MMUT, MOGS, MPDU1, MPG, MPST, MRM2, MRM3, MRPL1, MRPL10, MRPL11, MRPL12, MRPL13, MRPL14, MRPL15, MRPL16, MRPL17, MRPL18, MRPL19, MRPL2, MRPL20, MRPL21, MRPL22, MRPL23, MRPL24, MRPL27, MRPL28, MRPL3, MRPL30, MRPL32, MRPL37, MRPL38, MRPL39, MRPL4, MRPL40, MRPL41, MRPL43, MRPL44, MRPL45, MRPL46, MRPL47, MRPL48, MRPL49, MRPL50, MRPL53, MRPL55, MRPL58, MRPL9, MRPS10, MRPS11, MRPS12, MRPS14, MRPS15, MRPS16, MRPS17, MRPS18B, MRPS18C, MRPS2, MRPS22, MRPS23, MRPS25, MRPS26, MRPS27, MRPS28, MRPS30, MRPS31, MRPS33, MRPS34, MRPS35, MRPS5, MRPS6, MRPS7, MRPS9, MRRF, MRS2, MSN, MT-CO2, MTCH1, MTCH2, MTDH, MTERF3, MTHFD1, MTHFD1L, MTHFD2, MTIF2, MTPAP, MTX1, MTX2, MUL1, MYBBP1A, MYH10, MYL6, NACA, NADK2, NAGLU, NAP1L1, NAPA, NAT14, NCLN, NCSTN, NDC1, NDUFA10, NDUFA11, NDUFA12, NDUFA13, NDUFA2, NDUFA5, NDUFA6, NDUFA7, NDUFA8, NDUFA9, NDUFAF3, NDUFAF4, NDUFB10, NDUFB4, NDUFB5, NDUFB8, NDUFB9, NDUFC2, NDUFS1, NDUFS2, NDUFS3, NDUFS4, NDUFS5, NDUFS6, NDUFS7, NDUFS8, NDUFV1, NDUFV2, NFS1, NFXL1, NHERF2, NIPSNAP1, NIPSNAP2, NME2, NME4, NNT, NOA1, NONO, NPM1, NSDHL, NSF, NSUN3, NT5DC2, NTPCR, NUBPL, NUCLEOLIN, NUP210, OAT, OCIAD1, OGDH, OPA1, OSBPL8, OXA1L, OXCT1, P3H1, P4HA1, P4HA2, P4HB, PA2G4, PABPC1, PABPC4, PAICS, PAM16, PARP1, PC, PCBP1, PCBP2, PCCA, PCCB, PCK2, PCMT1, PCYOX1, PDCD10, PDCD6, PDE12, PDF, PDHA1, PDHB, PDHX, PDIA3, PDIA4, PDIA5, PDIA6, PDK1, PDK3, PECR, PEX14, PGAM5, PGK1, PGRMC1, PGRMC2, PHB1, PHB2, PICALM, PIGK, PIGS, PIGT, PINK1, PIP, PITRM1, PKM, PKN2, PLD3, PLOD1, PLOD2, PLOD3, PLS3, PMPCA, PMPCB, PNPLA6, PNPT1, POF1B, POLDIP2, POLRMT, POR, PPIA, PPIB, PPIF, PPP1CA, PPP1CB, PPP1CC, PPP2R1A, PRAF2, PRDX1, PRDX3, PRDX4, PRDX5, PREB, PRKAR2A, PRKCSH, PRKN, PRORP, PRPF19, PSMA2, PSMA7, PSPC1, PTBP1, PTCD1, PTCD3, PTGES2, PTP4A2, PTPN1, PTRH2, PYCR1, PYCR2, RAB11B, RAB13, RAB14, RAB18, RAB1A, RAB21, RAB2A, RAB5C, RAB7A, RAB8A, RAB9A, RACK1, RALA, RAN, RANGAP1, RARS1, RBM3, RBMXL1, RCC2, RCN1, RCN2, RDH11, RDH13, RDH14, RDX, REEP4, RHOA, RHOG, RHOT1, RHOT2, RMDN1, RPL10, RPL10A, RPL11, RPL12, RPL13, RPL13A, RPL14, RPL15, RPL17, RPL18, RPL18A, RPL19, RPL21, RPL22, RPL23, RPL23A, RPL24, RPL26L1, RPL27, RPL27A, RPL28, RPL29, RPL3, RPL30, RPL31, RPL34, RPL35, RPL35A, RPL36, RPL36A, RPL4, RPL5, RPL6, RPL7, RPL7A, RPL8, RPL9, RPLP0, RPLP1, RPLP2, RPN1, RPN2, RPS10, RPS11, RPS12, RPS13, RPS14, RPS15A, RPS16, RPS17, RPS18, RPS19, RPS2, RPS20, RPS23, RPS25, RPS26, RPS28, RPS3, RPS3A, RPS4X, RPS5, RPS6, RPS7, RPS8, RPS9, RPSA, RPUSD3, RRBP1, RTCB, RTN4, RUVBL1, S100A7, S100A8, S100A9, SACM1L, SAMM50, SARNP, SARS2, SCAMP2, SCAMP3, SCCPDH, SCFD1, SCO1, SCO2, SCP2, SCRIB, SDCBP, SDHA, SDHB, SDR39U1, SEC22B, SEC61A1, SEC62, SEC63, SEL1L, SERPINB3, SERPINB4, SERPINH1, SET, SFPQ, SFXN1, SFXN4, SHMT2, SLC12A2, SLC16A1, SLC1A5, SLC25A1, SLC25A10, SLC25A11, SLC25A12, SLC25A13, SLC25A19, SLC25A22, SLC25A24, SLC25A3, SLC25A4, SLC25A5, SLC25A6, SLC27A4, SLC2A1, SLC30A9, SLC3A2, SLIRP, SND1, SNTB2, SNX2, SOAT1, SOD2, SPCS2, SPTAN1, SPTBN1, SPTLC1, SRC, SRP14, SRP68, SRPRA, SRPRB, SRSF3, SRSF7, SRSF9, SSBP1, SSR1, SSR3, SSR4, STAU1, STOML2, STRAP, STT3A, STT3B, STX12, STX5, STX7, SUCLA2, SUCLG1, SUCLG2, SUPV3L1, SYNCRIP, SYNJ2BP, TACO1, TAF15, TAMM41, TARDBP, TARS2, TBL2, TCP1, TDRKH, TECR, TFAM, TFB1M, TFRC, TGM1, TGM3, TIMM17A, TIMM17B, TIMM23, TIMM29, TIMM44, TIMM50, TLN1, TM9SF3, TMCO1, TMED10, TMED9, TMEM126A, TMEM160, TMEM214, TMEM33, TMEM43, TMPO, TMX1, TMX2, TOMM20, TOMM22, TOMM40, TOMM40L, TOMM5, TOMM6, TOMM7, TOMM70, TOR1AIP1, TPI1, TRABD, TRAP1, TRIM28, TRMT10C, TSFM, TSPAN3, TUBA1B, TUBB, TUFM, TXNDC12, TXNDC5, UBAP2L, UBB, UBXN4, UFL1, UGGT1, UGT8, UQCRB, UQCRC1, UQCRC2, UQCRFS1, UQCRH, UQCRQ, USP10, USP30, UTRN, VAMP2, VAPA, VAPB, VARS1, VAT1, VCP, VDAC1, VDAC2, VDAC3, VIM, VPS35, VWA8, WARS2, WFS1, XPNPEP3, XPO1, XRCC6, YARS2, YBX1, YBX3, YME1L1, YTHDF2, YTHDF3, YWHAE, YWHAG, YWHAZ, ZC3H15, ZC3HAV1, ZMPSTE24

Column: pnas.2313540121.sd01.xlsx-Raw_data-Gene_names
Genes (980): AAAS, AARS2, AASS, ABCB10, ABCB7, ABCD3, ABHD10, ACAA1, ACAA2, ACACA, ACAD11, ACAD9, ACADM, ACADSB, ACADVL, ACAT1, ACLY, ACO2, ACOT13, ACOT8, ACOT9, ACSF3, ACSL3, ACSL4, ACTN4, ACTR1A, AFDN, AFG3L2, AGK, AGPS, AHNAK, AIFM1, AIMP2, AK2, AK3, AKAP1, ALCAM, ALDH18A1, ALDH1B1, ALDH2, ALDH3A2, ALDH5A1, ALDH6A1, ALDH7A1, ALDH9A1, ALDOA, ALYREF, AMFR, AMOT, ANXA11, ANXA6, AP2A1, AP2A2, AP2B1, AP2M1, APEX1, API5, APMAP, APOO, APOOL, ARG1, ARG2, ARL10, ARMCX3, ARPC4, ASPH, ATAD1, ATAD3A, ATAD3B, ATP13A1, ATP1A1, ATP1B3, ATP2A2, ATP5F1A, ATP5F1B, ATP5F1C, ATP5F1D, ATP5ME, ATP5MF, ATP5MG, ATP5MK, ATP5PB, ATP5PD, ATP5PO, ATP6AP2, ATP6V0A1, ATP6V0D1, ATP6V1A, ATP6V1B2, ATP6V1E1, ATP6V1H, ATXN2L, AZGP1, BAG2, BAG6, BASP1, BCAP31, BCKDHA, BCKDHB, BCKDK, BCS1L, BRI3BP, BSG, C1QBP, C6orf120, CALML5, CALR, CALU, CANX, CAPRIN1, CASP14, CAT, CCDC47, CCT2, CCT3, CCT4, CCT5, CCT6A, CCT7, CCT8, CD81, CDC37, CDC42, CDH2, CDK5RAP3, CDKAL1, CFL1, CHCHD1, CHCHD3, CHID1, CIRBP, CISD2, CKAP4, CKAP5, CKMT1A, CLPB, CLPP, CLPTM1L, CLPX, CLTC, CMC1, CNNM3, CNOT1, CNP, CNPY2, COA3, COLGALT1, COMT, COPA, COQ3, COQ8A, CORO1B, CORO1C, COX4I1, COX5A, COX5B, COX6C, COX7A2, COX7A2L, COXFA4, CPD, CPNE3, CPOX, CPT1A, CPT2, CPVL, CRTAP, CS, CSDE1, CSRP2, CTNNA1, CTNNB1, CTNND1, CTSD, CYB5B, CYB5R3, CYC1, CYCS, DAD1, DAP3, DARS2, DBT, DCAKD, DCD, DDOST, DDRGK1, DDX1, DDX17, DDX21, DDX28, DDX5, DDX6, DGKE, DHCR24, DHCR7, DHRS7, DHRS7B, DHX30, DHX9, DIABLO, DLAT, DLD, DLG1, DLG3, DLST, DNAJA1, DNAJA2, DNAJA3, DNAJB11, DNAJC10, DNAJC11, DNAJC19, DNAJC3, DPM1, DRG1, DSC1, DSG1, DSG2, DSP, DYNC1H1, DYNC1I2, ECH1, ECHS1, ECI1, ECI2, ECSIT, EDF1, EEF1B2, EEF1D, EEF1G, EEF2, EHD1, EHD4, EHHADH, EIF2A, EIF2AK2, EIF2S1, EIF3A, EIF3B, EIF3D, EIF3F, EIF3I, EIF4A3, EIF4G1, EIF4G2, ELAC2, ELAVL1, EMC1, EMC10, EMC2, EMC3, EMC4, EMC7, EMD, ENAH, ENO1, EPB41, EPB41L2, EPB41L3, EPHX1, EPRS1, ERAL1, ERLIN2, ERO1A, ERP29, ERP44, ESYT1, ESYT2, ETFA, ETFB, ETFDH, EWSR1, EXD2, EXOC2, EZR, FABP5, FAF2, FAHD1, FAM162A, FAR1, FARSA, FASTKD4, FAU, FDFT1, FECH, FEN1, FH, FKBP10, FKBP2, FKBP3, FKBP5, FKBP8, FOXRED1, FUBP3, FUCA1, FUS, FXR1, G3BP1, G3BP2, GAA, GADD45GIP1, GANAB, GAPDH, GATB, GBA1, GCDH, GCN1, GCSH, GDI2, GFM1, GGH, GIGYF2, GLA, GLS, GNAI2, GNAI3, GNB1, GNS, GOLGA2, GOLT1B, GOT2, GPAA1, GPD2, GRPEL1, GRSF1, GSDMA, GSR, GSTK1, GSTP1, GTF2I, GTPBP10, GTPBP6, GTPBP8, GUF1, H1-10, H4C1, HACD3, HACL1, HACL2, HADH, HADHA, HADHB, HARS2, HAX1, HDHD5, HDLBP, HEXA, HIBADH, HIGD1A, HINT2, HK1, HK2, HMGB1, HMGB2, HMGB3, HMOX1, HMOX2, HNRNPA2B1, HNRNPA3, HNRNPAB, HNRNPD, HNRNPDL, HNRNPH1, HNRNPH3, HNRNPK, HNRNPL, HNRNPM, HNRNPR, HNRNPU, HSD17B10, HSD17B12, HSD17B4, HSDL1, HSDL2, HSP90AA1, HSP90AB1, HSP90B1, HSPA5, HSPA8, HSPA9, HSPB1, HSPD1, HSPE1, HTRA2, HYOU1, IARS1, IARS2, IBA57, IDH2, IDH3A, IDH3B, IDH3G, IGF2BP1, IGF2BP2, IGF2BP3, IKBIP, ILF2, ILF3, IMMT, IPO5, IPO7, IQGAP1, IRS4, ISOC2, ITGB1, IVD, JUP, KARS1, KDELR1, KHDRBS1, KHSRP, KIF2A, KPNA2, KPNB1, KPRP, KTN1, L2HGDH, LAMP1, LAP3, LARS2, LBR, LDHA, LDHB, LETM1, LGALS3BP, LGALS7, LIN7C, LLGL1, LMAN1, LMAN2, LMNA, LMNB1, LONP1, LONP2, LPCAT1, LRPAP1, LRPPRC, LRRC59, LSM12, LTF, LYZ, MACF1, MACROD1, MAGT1, MALSU1, MAN2B1, MANF, MAP4, MARCKS, MARCKSL1, MATR3, MBOAT7, MCAT, MCCC1, MCCC2, MCM3, MCU, MDH2, ME2, MESD, MFF, MGME1, MGST3, MIA2, MIA3, MICOS13, MID1, MIGA1, MLEC, MMUT, MOGS, MPDU1, MPG, MPST, MRM2, MRM3, MRPL1, MRPL10, MRPL11, MRPL12, MRPL13, MRPL14, MRPL15, MRPL16, MRPL17, MRPL18, MRPL19, MRPL2, MRPL20, MRPL21, MRPL22, MRPL23, MRPL24, MRPL27, MRPL28, MRPL3, MRPL30, MRPL32, MRPL37, MRPL38, MRPL39, MRPL4, MRPL40, MRPL41, MRPL43, MRPL44, MRPL45, MRPL46, MRPL47, MRPL48, MRPL49, MRPL50, MRPL53, MRPL55, MRPL58, MRPL9, MRPS10, MRPS11, MRPS12, MRPS14, MRPS15, MRPS16, MRPS17, MRPS18B, MRPS18C, MRPS2, MRPS22, MRPS23, MRPS25, MRPS26, MRPS27, MRPS28, MRPS30, MRPS31, MRPS33, MRPS34, MRPS35, MRPS5, MRPS6, MRPS7, MRPS9, MRRF, MRS2, MSN, MT-CO2, MTCH1, MTCH2, MTDH, MTERF3, MTHFD1, MTHFD1L, MTHFD2, MTIF2, MTPAP, MTX1, MTX2, MUL1, MYBBP1A, MYH10, MYL6, NACA, NADK2, NAGLU, NAP1L1, NAPA, NAT14, NCLN, NCSTN, NDC1, NDUFA10, NDUFA11, NDUFA12, NDUFA13, NDUFA2, NDUFA5, NDUFA6, NDUFA7, NDUFA8, NDUFA9, NDUFAF3, NDUFAF4, NDUFB10, NDUFB4, NDUFB5, NDUFB8, NDUFB9, NDUFS1, NDUFS2, NDUFS3, NDUFS4, NDUFS5, NDUFS6, NDUFS7, NDUFS8, NDUFV1, NDUFV2, NFS1, NFXL1, NHERF2, NIPSNAP1, NIPSNAP2, NME4, NNT, NOA1, NONO, NPM1, NSDHL, NSF, NSUN3, NT5DC2, NTPCR, NUBPL, NUCLEOLIN, NUP210, OAT, OCIAD1, OGDH, OPA1, OSBPL8, OXA1L, OXCT1, P3H1, P4HA1, P4HA2, P4HB, PA2G4, PABPC1, PABPC4, PAICS, PAM16, PARP1, PC, PCBP1, PCBP2, PCCA, PCCB, PCK2, PCMT1, PCYOX1, PDCD10, PDCD6, PDE12, PDF, PDHA1, PDHB, PDHX, PDIA3, PDIA4, PDIA5, PDIA6, PDK1, PDK3, PECR, PEX14, PGAM5, PGK1, PGRMC1, PGRMC2, PHB1, PHB2, PIGK, PIGS, PIGT, PINK1, PIP, PITRM1, PKM, PKN2, PLD3, PLOD1, PLOD2, PLOD3, PLS3, PMPCA, PMPCB, PNPLA6, PNPT1, POF1B, POLDIP2, POLRMT, POR, PPIA, PPIB, PPIF, PPP1CA, PPP1CB, PPP1CC, PPP2R1A, PRAF2, PRDX1, PRDX3, PRDX4, PRDX5, PREB, PRKAR2A, PRKCSH, PRKN, PRORP, PRPF19, PSMA2, PSPC1, PTBP1, PTCD1, PTCD3, PTGES2, PTPN1, PTRH2, PYCR1, PYCR2, RAB13, RAB14, RAB18, RAB1A, RAB21, RAB5C, RAB7A, RAB8A, RACK1, RALA, RAN, RANGAP1, RARS1, RBM3, RCC2, RCN1, RCN2, RDH11, RDH13, RDH14, RDX, REEP4, RHOG, RHOT1, RHOT2, RMDN1, RPL10, RPL10A, RPL11, RPL12, RPL13, RPL13A, RPL14, RPL15, RPL17, RPL18, RPL18A, RPL19, RPL21, RPL22, RPL23, RPL23A, RPL24, RPL27, RPL27A, RPL28, RPL29, RPL3, RPL30, RPL31, RPL34, RPL35, RPL35A, RPL36, RPL4, RPL5, RPL6, RPL7, RPL7A, RPL8, RPL9, RPLP0, RPLP1, RPLP2, RPN1, RPN2, RPS11, RPS12, RPS13, RPS14, RPS15A, RPS16, RPS17, RPS18, RPS19, RPS2, RPS20, RPS23, RPS25, RPS28, RPS3, RPS3A, RPS4X, RPS5, RPS6, RPS7, RPS8, RPS9, RPSA, RPUSD3, RRBP1, RTCB, RTN4, RUVBL1, S100A7, S100A8, S100A9, SACM1L, SAMM50, SARNP, SARS2, SCAMP2, SCAMP3, SCCPDH, SCFD1, SCO1, SCO2, SCP2, SCRIB, SDCBP, SDHA, SDHB, SDR39U1, SEC22B, SEC61A1, SEC62, SEC63, SEL1L, SERPINB3, SERPINB4, SERPINH1, SFPQ, SFXN1, SFXN4, SHMT2, SLC12A2, SLC16A1, SLC1A5, SLC25A1, SLC25A10, SLC25A11, SLC25A12, SLC25A13, SLC25A19, SLC25A22, SLC25A24, SLC25A3, SLC25A4, SLC25A5, SLC25A6, SLC27A4, SLC2A1, SLC30A9, SLC3A2, SLIRP, SND1, SNTB2, SNX2, SOAT1, SOD2, SPCS2, SPTAN1, SPTBN1, SPTLC1, SRP14, SRP68, SRPRA, SRPRB, SRSF3, SRSF7, SRSF9, SSBP1, SSR1, SSR3, SSR4, STAU1, STOML2, STRAP, STT3A, STT3B, STX12, STX5, STX7, SUCLA2, SUCLG1, SUCLG2, SUPV3L1, SYNCRIP, SYNJ2BP, TACO1, TAF15, TAMM41, TARDBP, TARS2, TBL2, TCP1, TDRKH, TECR, TFAM, TFB1M, TFRC, TGM1, TGM3, TIMM17A, TIMM17B, TIMM23, TIMM29, TIMM44, TIMM50, TLN1, TM9SF3, TMCO1, TMED10, TMED9, TMEM126A, TMEM160, TMEM214, TMEM33, TMEM43, TMPO, TMX1, TMX2, TOMM20, TOMM22, TOMM40, TOMM40L, TOMM5, TOMM6, TOMM7, TOMM70, TOR1AIP1, TPI1, TRABD, TRAP1, TRIM28, TRMT10C, TSFM, TSPAN3, TUFM, TXNDC12, TXNDC5, UBAP2L, UBXN4, UFL1, UGGT1, UGT8, UQCRB, UQCRC1, UQCRC2, UQCRH, UQCRQ, USP10, USP30, UTRN, VAPA, VAPB, VARS1, VAT1, VCP, VDAC1, VDAC2, VDAC3, VIM, VPS35, VWA8, WARS2, WFS1, XPNPEP3, XPO1, XRCC6, YARS2, YBX1, YBX3, YME1L1, YTHDF2, YTHDF3, YWHAE, YWHAZ, ZC3H15, ZC3HAV1, ZMPSTE24

Column: pnas.2313540121.sd01.xlsx-Raw_data-ProteinID
Genes (1027): AAAS, AARS2, AASS, ABCB10, ABCB7, ABCD3, ABHD10, ACAA1, ACAA2, ACACA, ACAD11, ACAD9, ACADM, ACADSB, ACADVL, ACAT1, ACLY, ACO2, ACOT1, ACOT13, ACOT8, ACOT9, ACSF3, ACSL3, ACSL4, ACTN4, ACTR1A, AFDN, AFG3L2, AGK, AGPS, AHNAK, AIFM1, AIMP2, AK2, AK3, AKAP1, ALCAM, ALDH18A1, ALDH1B1, ALDH2, ALDH3A2, ALDH5A1, ALDH6A1, ALDH7A1, ALDH9A1, ALDOA, ALYREF, AMFR, AMOT, ANXA11, ANXA2, ANXA6, AP2A1, AP2A2, AP2B1, AP2M1, APEX1, API5, APMAP, APOO, APOOL, ARG1, ARG2, ARL10, ARMCX3, ARPC4, ASPH, ATAD1, ATAD3A, ATAD3B, ATP13A1, ATP1A1, ATP1B3, ATP2A2, ATP5F1A, ATP5F1B, ATP5F1C, ATP5F1D, ATP5F1E, ATP5ME, ATP5MF, ATP5MG, ATP5MK, ATP5PB, ATP5PD, ATP5PO, ATP6AP2, ATP6V0A1, ATP6V0D1, ATP6V1A, ATP6V1B2, ATP6V1E1, ATP6V1G1, ATP6V1H, ATXN2L, AZGP1, BAG2, BAG6, BASP1, BCAP31, BCKDHA, BCKDHB, BCKDK, BCS1L, BRI3BP, BSG, C1QBP, C6orf120, CALML5, CALR, CALU, CANX, CAPRIN1, CASP14, CAT, CCDC47, CCT2, CCT3, CCT4, CCT5, CCT6A, CCT7, CCT8, CD81, CDC37, CDC42, CDH2, CDK5RAP3, CDKAL1, CFL1, CHCHD1, CHCHD3, CHID1, CIRBP, CISD2, CKAP4, CKAP5, CKMT1A, CLPB, CLPP, CLPTM1L, CLPX, CLTC, CMC1, CNNM3, CNOT1, CNP, CNPY2, COA3, COLGALT1, COMT, COPA, COQ3, COQ8A, CORO1B, CORO1C, COX4I1, COX5A, COX5B, COX6C, COX7A2, COX7A2L, COXFA4, CPD, CPNE3, CPOX, CPT1A, CPT2, CPVL, CRTAP, CS, CSDE1, CSRP2, CTNNA1, CTNNB1, CTNND1, CTSD, CYB5B, CYB5R3, CYC1, CYCS, CYFIP1, DAD1, DAP3, DARS2, DBT, DCAKD, DCD, DDOST, DDRGK1, DDX1, DDX17, DDX21, DDX28, DDX39B, DDX3X, DDX5, DDX6, DGKE, DHCR24, DHCR7, DHRS7, DHRS7B, DHX30, DHX9, DIABLO, DLAT, DLD, DLG1, DLG3, DLST, DNAJA1, DNAJA2, DNAJA3, DNAJB11, DNAJC10, DNAJC11, DNAJC19, DNAJC3, DNM2, DPM1, DRG1, DSC1, DSG1, DSG2, DSP, DYNC1H1, DYNC1I2, ECH1, ECHS1, ECI1, ECI2, ECSIT, EDF1, EEF1B2, EEF1D, EEF1G, EEF2, EHD1, EHD4, EHHADH, EIF1AX, EIF2A, EIF2AK2, EIF2S1, EIF2S3, EIF3A, EIF3B, EIF3D, EIF3F, EIF3I, EIF4A1, EIF4A3, EIF4E, EIF4G1, EIF4G2, EIF5A, ELAC2, ELAVL1, EMC1, EMC10, EMC2, EMC3, EMC4, EMC7, EMD, ENAH, ENO1, EPB41, EPB41L2, EPB41L3, EPHX1, EPRS1, ERAL1, ERLIN2, ERO1A, ERP29, ERP44, ESYT1, ESYT2, ETFA, ETFB, ETFDH, EWSR1, EXD2, EXOC2, EZR, FABP5, FAF2, FAHD1, FAM162A, FAR1, FARSA, FASTKD4, FAU, FDFT1, FECH, FEN1, FH, FKBP10, FKBP2, FKBP3, FKBP5, FKBP8, FOXRED1, FUBP3, FUCA1, FUS, FXR1, G3BP1, G3BP2, GAA, GADD45GIP1, GANAB, GAPDH, GATB, GBA1, GCDH, GCN1, GCSH, GDI2, GFM1, GGH, GIGYF2, GLA, GLS, GLUD1, GNA11, GNAI2, GNAI3, GNB1, GNS, GOLGA2, GOLT1B, GOT2, GPAA1, GPD2, GPHRB, GRPEL1, GRSF1, GSDMA, GSR, GSTK1, GSTP1, GTF2I, GTPBP10, GTPBP6, GTPBP8, GUF1, H1-10, H2AC14, H2BC13, H2BC21, H3C15, H4C1, HACD3, HACL1, HACL2, HADH, HADHA, HADHB, HARS2, HAX1, HDHD5, HDLBP, HEXA, HFE, HIBADH, HIGD1A, HINT2, HK1, HK2, HMGB1, HMGB2, HMGB3, HMOX1, HMOX2, HNRNPA1, HNRNPA2B1, HNRNPA3, HNRNPAB, HNRNPC, HNRNPD, HNRNPDL, HNRNPH1, HNRNPH3, HNRNPK, HNRNPL, HNRNPM, HNRNPR, HNRNPU, HSD17B10, HSD17B12, HSD17B4, HSDL1, HSDL2, HSP90AA1, HSP90AB1, HSP90B1, HSPA1B, HSPA5, HSPA8, HSPA9, HSPB1, HSPD1, HSPE1, HTRA2, HYOU1, IARS1, IARS2, IBA57, IDH2, IDH3A, IDH3B, IDH3G, IGF2BP1, IGF2BP2, IGF2BP3, IKBIP, ILF2, ILF3, IMMT, IPO5, IPO7, IQGAP1, IRS4, ISOC2, ITGB1, IVD, JUP, KARS1, KDELR1, KHDRBS1, KHSRP, KIF2A, KPNA2, KPNB1, KPRP, KTN1, L2HGDH, LAMP1, LAP3, LARS2, LBR, LDHA, LDHB, LETM1, LGALS3BP, LGALS7, LIN7C, LLGL1, LMAN1, LMAN2, LMNA, LMNB1, LONP1, LONP2, LPCAT1, LRPAP1, LRPPRC, LRRC59, LSM12, LTF, LYZ, MACF1, MACROD1, MAGT1, MALSU1, MAN2B1, MANF, MAP4, MAP4K4, MARCKS, MARCKSL1, MATR3, MBOAT7, MCAT, MCCC1, MCCC2, MCM3, MCU, MDH2, ME2, MESD, MFF, MGME1, MGST3, MIA2, MIA3, MICOS13, MID1, MIGA1, MLEC, MMUT, MOGS, MPDU1, MPG, MPST, MRM2, MRM3, MRPL1, MRPL10, MRPL11, MRPL12, MRPL13, MRPL14, MRPL15, MRPL16, MRPL17, MRPL18, MRPL19, MRPL2, MRPL20, MRPL21, MRPL22, MRPL23, MRPL24, MRPL27, MRPL28, MRPL3, MRPL30, MRPL32, MRPL37, MRPL38, MRPL39, MRPL4, MRPL40, MRPL41, MRPL43, MRPL44, MRPL45, MRPL46, MRPL47, MRPL48, MRPL49, MRPL50, MRPL53, MRPL55, MRPL58, MRPL9, MRPS10, MRPS11, MRPS12, MRPS14, MRPS15, MRPS16, MRPS17, MRPS18B, MRPS18C, MRPS2, MRPS22, MRPS23, MRPS25, MRPS26, MRPS27, MRPS28, MRPS30, MRPS31, MRPS33, MRPS34, MRPS35, MRPS5, MRPS6, MRPS7, MRPS9, MRRF, MRS2, MSN, MT-CO2, MTCH1, MTCH2, MTDH, MTERF3, MTHFD1, MTHFD1L, MTHFD2, MTIF2, MTPAP, MTX1, MTX2, MUL1, MYBBP1A, MYH10, MYL6, NACA, NADK2, NAGLU, NAP1L1, NAPA, NAT14, NCLN, NCSTN, NDC1, NDUFA10, NDUFA11, NDUFA12, NDUFA13, NDUFA2, NDUFA5, NDUFA6, NDUFA7, NDUFA8, NDUFA9, NDUFAF3, NDUFAF4, NDUFB10, NDUFB4, NDUFB5, NDUFB8, NDUFB9, NDUFC2, NDUFS1, NDUFS2, NDUFS3, NDUFS4, NDUFS5, NDUFS6, NDUFS7, NDUFS8, NDUFV1, NDUFV2, NFS1, NFXL1, NHERF2, NIPSNAP1, NIPSNAP2, NME2, NME4, NNT, NOA1, NONO, NPM1, NSDHL, NSF, NSUN3, NT5DC2, NTPCR, NUBPL, NUCLEOLIN, NUP210, OAT, OCIAD1, OGDH, OPA1, OSBPL8, OXA1L, OXCT1, P3H1, P4HA1, P4HA2, P4HB, PA2G4, PABPC1, PABPC4, PAICS, PAM16, PARP1, PC, PCBP1, PCBP2, PCCA, PCCB, PCK2, PCMT1, PCYOX1, PDCD10, PDCD6, PDE12, PDF, PDHA1, PDHB, PDHX, PDIA3, PDIA4, PDIA5, PDIA6, PDK1, PDK3, PECR, PEX14, PGAM5, PGK1, PGRMC1, PGRMC2, PHB1, PHB2, PICALM, PIGK, PIGS, PIGT, PINK1, PIP, PITRM1, PKM, PKN2, PLD3, PLOD1, PLOD2, PLOD3, PLS3, PMPCA, PMPCB, PNPLA6, PNPT1, POF1B, POLDIP2, POLRMT, POR, PPIA, PPIB, PPIF, PPP1CA, PPP1CB, PPP1CC, PPP2R1A, PRAF2, PRDX1, PRDX3, PRDX4, PRDX5, PREB, PRKAR2A, PRKCSH, PRKN, PRORP, PRPF19, PSMA2, PSMA7, PSPC1, PTBP1, PTCD1, PTCD3, PTGES2, PTP4A2, PTPN1, PTRH2, PYCR1, PYCR2, RAB11B, RAB13, RAB14, RAB18, RAB1A, RAB21, RAB2A, RAB5C, RAB7A, RAB8A, RAB9A, RACK1, RALA, RAN, RANGAP1, RARS1, RBM3, RBMXL1, RCC2, RCN1, RCN2, RDH11, RDH13, RDH14, RDX, REEP4, RHOA, RHOG, RHOT1, RHOT2, RMDN1, RPL10, RPL10A, RPL11, RPL12, RPL13, RPL13A, RPL14, RPL15, RPL17, RPL18, RPL18A, RPL19, RPL21, RPL22, RPL23, RPL23A, RPL24, RPL26L1, RPL27, RPL27A, RPL28, RPL29, RPL3, RPL30, RPL31, RPL34, RPL35, RPL35A, RPL36, RPL36A, RPL4, RPL5, RPL6, RPL7, RPL7A, RPL8, RPL9, RPLP0, RPLP1, RPLP2, RPN1, RPN2, RPS10, RPS11, RPS12, RPS13, RPS14, RPS15A, RPS16, RPS17, RPS18, RPS19, RPS2, RPS20, RPS23, RPS25, RPS26, RPS27A, RPS28, RPS3, RPS3A, RPS4X, RPS5, RPS6, RPS7, RPS8, RPS9, RPSA, RPUSD3, RRBP1, RTCB, RTN4, RUVBL1, S100A7, S100A8, S100A9, SACM1L, SAMM50, SARNP, SARS2, SCAMP2, SCAMP3, SCCPDH, SCFD1, SCO1, SCO2, SCP2, SCRIB, SDCBP, SDHA, SDHB, SDR39U1, SEC22B, SEC61A1, SEC62, SEC63, SEL1L, SERPINB3, SERPINB4, SERPINH1, SET, SFPQ, SFXN1, SFXN4, SHMT2, SLC12A2, SLC16A1, SLC1A5, SLC25A1, SLC25A10, SLC25A11, SLC25A12, SLC25A13, SLC25A19, SLC25A22, SLC25A24, SLC25A3, SLC25A4, SLC25A5, SLC25A6, SLC27A4, SLC2A1, SLC30A9, SLC3A2, SLIRP, SND1, SNTB2, SNX2, SOAT1, SOD2, SPCS2, SPTAN1, SPTBN1, SPTLC1, SRC, SRP14, SRP68, SRPRA, SRPRB, SRSF3, SRSF7, SRSF9, SSBP1, SSR1, SSR3, SSR4, STAU1, STOML2, STRAP, STT3A, STT3B, STX12, STX5, STX7, SUCLA2, SUCLG1, SUCLG2, SUPV3L1, SYNCRIP, SYNJ2BP, TACO1, TAF15, TAMM41, TARDBP, TARS2, TBL2, TCP1, TDRKH, TECR, TFAM, TFB1M, TFRC, TGM1, TGM3, TIMM17A, TIMM17B, TIMM23, TIMM29, TIMM44, TIMM50, TLN1, TM9SF3, TMCO1, TMED10, TMED9, TMEM126A, TMEM160, TMEM214, TMEM33, TMEM43, TMPO, TMX1, TMX2, TOMM20, TOMM22, TOMM40, TOMM40L, TOMM5, TOMM6, TOMM7, TOMM70, TOR1AIP1, TPI1, TRABD, TRAP1, TRIM28, TRMT10C, TSFM, TSPAN3, TUBA1B, TUBB, TUFM, TXNDC12, TXNDC5, UBAP2L, UBXN4, UFL1, UGGT1, UGT8, UQCRB, UQCRC1, UQCRC2, UQCRFS1, UQCRH, UQCRQ, USP10, USP30, UTRN, VAMP2, VAPA, VAPB, VARS1, VAT1, VCP, VDAC1, VDAC2, VDAC3, VIM, VPS35, VWA8, WARS2, WFS1, XPNPEP3, XPO1, XRCC6, YARS2, YBX1, YBX3, YME1L1, YTHDF2, YTHDF3, YWHAE, YWHAG, YWHAZ, ZC3H15, ZC3HAV1, ZMPSTE24
